Paper: PMC3752786
Gene lists read by software from the paper's tables and supplementary files (Rummagene). Names were converted to human gene symbols, whatever the organism studied; row order is not kept.

Column: v1.xml-Table_3-KD
Genes (20): BACH2, BANK1, CCN2, CD200, CD72, CD79B, CELSR1, COBLL1, EBF1, FAM3C, LARGE1, PKIG, PLPP5, RALGPS2, RASGRP3, SAV1, SPIB, TNFRSF13C, TNFRSF17, TSPAN13
